Gene lists read by software from the paper's tables and supplementary files (Rummagene). Names were converted to human gene symbols, whatever the organism studied; row order is not kept.

Genes (13): STX1A NEFL MBP NEFH MAPT NEFM DRD2 ASCL1 GFAP NEUROD6 TH GAPDH SYP
Column: 1471-2202-10-16.nxml--Marker
Caption: Germany according the manufacturers protocol. The integrity of isolated RNA was evaluated using the **2**  Primer sequences and PCR conditionsASCL1Bag1DRD2Engrailed-1Enolase2GAPDHGFAPMAP1BMAPTMBPNestinNEUROD6NFHNFLNFMNurr1S100βSTX1ASYPTH

Genes (14): NEFM MAP1B ASCL1 NEUROD6 DRD2 MBP TH MAPT GAPDH SYP NEFH NEFL GFAP STX1A
Column: 1471-2202-10-16.nxml--Primer

Paper: PMC2655300
